Paper: PMC6642158
Source: Rummagene, which extracts columns of genes from supplementary tables. Genes are given as human symbols even where the study used another organism, and not in the table's order.

Column: 41467_2019_11076_MOESM3_ESM.xlsx-Fig_2a-TPM_of_NLRs
Caption: The source data underlying Figs. **1**  Source Data
Genes (17): NLRP2, NLRC3, NLRP1, NLRP13, NOD1, NLRP9, NLRP11, NLRP8, NLRP4, NLRP5, LRRC31, NOD2, NLRP7, NLRP3, NLRP14, NLRP12, RNH1
